Paper: PMC6126702
Source: Rummagene, which extracts columns of genes from supplementary tables. Genes are given as human symbols even where the study used another organism, and not in the table's order.

Column: oncotarget-09-32478.nxml--Gene_symbol
Caption: sequences of the primers for the amplification of target genes are shown in Table **5**  PCR primers used in this studyhZac1IL-11IL-6SOCS3IL-11Rαcadherin-11aggrecanMMP-2MMP-9GAPDH
Genes (39): AKR1C3 AMBP BIK BIRC7 CALHM3 CLIC3 COL3A1 COL9A3 COX7B2 CRLF1 DIPK1B DOCK11 DTX4 GPR153 GPT HM13 IL11 ITIH3 KCNQ2 KREMEN1 LAT2 LGALS7B MAMLD1 MAP2K6 MMP28 NOP56 PDGFRL PIMREG PPDPFL PRAME RNF182 RRM2 S100A2 SLC25A14 SNAP25 TDRD3 TMT1A TNNT3 TSPAN8

Column: oncotarget-09-32478.nxml--Gene_name
Caption: sequences of the primers for the amplification of target genes are shown in Table **5**  PCR primers used in this studyhZac1IL-11IL-6SOCS3IL-11Rαcadherin-11aggrecanMMP-2MMP-9GAPDH
Genes (7): CDH11 GAPDH IL11 IL6 MMP2 MMP9 SOCS3
